Paper: PMC12224942
Source: Rummagene, which extracts columns of genes from supplementary tables. Genes are given as human symbols even where the study used another organism, and not in the table's order.

Column: ADVS-12-2416441-s001.docx-2-Antibodies
Genes (10): TFAM HAVCR1 VDAC1 CNPY2 ATF4 GPX4 CHAC1 EIF2AK3 ITPR1 HSPA5
